Paper: PMC9886283 (part 102 of 238)
Gene lists read by software from the paper's tables and supplementary files (Rummagene). Names were converted to human gene symbols, whatever the organism studied; row order is not kept.

Column: Table1.XLSX-target_module_dn_symbol-Unnamed_58
Caption: Click here for additional data file
Genes (2354): A2M AACS AAGAB AAK1 AARS1 ABCA3 ABCB6 ABCC6 ABCD1 ABCF3 ABHD10 ABHD14A ABHD18 ABI1 ABI3BP ABL1 ACACA ACAT1 ACHE ACIN1 ACOT9 ACP5 ACSF2 ACTB ACTL6B ACTMAP ACTN2 ACTN3 ACTR1A ACVRL1 ACYP1 ADA2 ADAM10 ADAM22 ADAM9 ADAMDEC1 ADAMTS6 ADAMTS8 ADAP1 ADCK2 ADCY3 ADCY8 ADGRB2 ADH5 ADI1 ADM ADORA2B ADRB1 AEBP1 AFG3L2 AGAP2 AGGF1 AGL AGPAT1 AGR2 AGRN AGTPBP1 AHCY AK2 AK5 AKAP12 AKAP13 AKAP7 AKAP9 AKR1A1 AKR1B1 AKR7A2 ALAS1 ALDH18A1 ALDH1A1 ALDH1A3 ALDH9A1 ALDOA ALG5 ALG6 ALKBH1 ALOX12 ALPL AMD1 AMT ANAPC13 ANAPC15 ANAPC2 ANAPC5 ANGPT2 ANGPTL4 ANO2 ANP32A ANP32B ANPEP ANXA4 ANXA5 ANXA6 ANXA7 ANXA9 AOPEP AP1M2 AP4E1 APAF1 APBA3 APEH APEX2 APOBEC3G APOL1 APOM APPBP2 APTX AQP7 ARC ARCN1 AREL1 ARF1 ARF4 ARF5 ARFGAP2 ARFGEF1 ARFIP2 ARHGAP11A ARHGAP22 ARHGAP25 ARHGAP26 ARHGAP4 ARHGEF1 ARHGEF16 ARHGEF26 ARHGEF28 ARHGEF7 ARHGEF9 ARID3A ARID4A ARID4B ARID5A ARIH2 ARK2N ARL15 ARL6IP1 ARL6IP4 ARL6IP5 ARMC1 ARMC7 ARMC8 ARNT2 ARPC1A ARPC1B ARPC5L ARPP19 ARPP21 ARSB ASCC3 ASF1B ASGR1 ASPH ASPM ASPN ASXL1 ATAD2 ATAT1 ATF1 ATF7IP2 ATIC ATN1 ATOX1 ATP13A3 ATP1B1 ATP2B3 ATP5F1A ATP5F1D ATP5MC1 ATP5MC2 ATP5ME ATP5PF ATP6AP1 ATP6V0B ATP6V0E2 ATP6V1D ATP6V1G1 ATRAID AUH AUNIP AURKA AURKAIP1 AURKB AVPR1A AZGP1 B2M B3GALT4 B3GAT1 B3GAT3 B3GNT3 B4GALT1 B4GALT5 B4GAT1 BACE1 BACH1 BAD BAIAP3 BANF1 BAP1 BATF3 BAZ2A BBIP1 BBS4 BBS9 BCAP31 BCAS1 BCCIP BCL2L1 BCL6 BCL7B BDH1 BEAN1 BECN1 BEST1 BFSP1 BGN BHLHE41 BIK BIN1 BIN2 BIRC5 BLCAP BLM BLMH BLNK BLVRA BLVRB BLZF1 BMP2 BMP2K BMP5 BMX BNIP3L BRAP BRD9 BRF2 BRSK2 BSDC1 BTBD1 BTBD8 BTN2A1 BUB1 BUB1B BUB3 BUD23 BYSL BZW1 BZW2 C11orf24 C11orf58 C1GALT1C1 C1orf116 C1orf35 C2CD2 C2CD3 C2CD5 C3orf18 C4BPA C8orf33 C9orf78 CA11 CA5B CA6 CAB39 CACNA1C CACNA1G CACNA2D1 CACNB2 CACNB4 CACYBP CADM3 CALD1 CALU CAMK1G CAMKK2 CAMSAP2 CAMTA2 CANT1 CANX CAP1 CAPG CAPN2 CAPN5 CAPN7 CAPNS1 CARF CARHSP1 CARM1 CARTPT CASC3 CASP10 CASP8 CASS4 CAST CAT CAVIN2 CBFB CBL CBLL1 CBR3 CBS CBX4 CCDC177 CCDC28A CCDC47 CCDC57 CCDC68 CCDC81 CCDC93 CCN2 CCN5 CCNA2 CCNB1 CCNB2 CCND1 CCND3 CCNE2 CCNH CCNI CCPG1 CCR5 CCT4 CCT5 CCT7 CD151 CD164 CD180 CD209 CD28 CD320 CD33 CD44 CD48 CD52 CD63 CD7 CD81 CD93 CDC14B CDC25A CDC25B CDC42 CDC42EP1 CDC42EP3 CDC42EP4 CDC7 CDCA8 CDH13 CDH2 CDH22 CDH4 CDH6 CDIP1 CDK1 CDK18 CDK2 CDK2AP2 CDK4 CDK5RAP3 CDK7 CDKN1A CDKN1C CDKN3 CDON CDR2 CEBPB CEMIP2 CENPF CENPM CENPN CENPU CEP131 CEP170B CEP295 CEP57 CETN3 CFAP45 CFAP46 CH25H CHAF1B CHCHD7 CHEK2 CHERP CHGA CHGB CHIC2 CHMP1B CHMP4A CHMP7 CHRNA10 CHST15 CHSY1 CIAO3 CINP CIRBP CIT CKAP5 CKS2 CLCA4 CLDN11 CLDN5 CLEC16A CLEC5A CLIC1 CLN6 CLN8 CLNS1A CLSTN1 CLTA CLTB CLTC CMPK1 CMTM6 CNDP2 CNIH1 CNKSR1 CNKSR2 CNNM2 CNNM4 CNOT1 CNOT2 CNOT7 CNOT9 CNPY2 COA1 COA3 COASY COG2 COG4 COG5 COG7 COIL COL1A2 COL4A4 COL8A2 COL9A1 COL9A2 COLEC11 COLGALT2 COLQ COMMD4 COMMD8 COPB2 COPZ2 COQ10B COQ2 CORIN CORO1C COTL1 COX11 COX17 COX4I1 COX5A COX6B1 COX7A2 COX8A CP CPLANE1 CPNE3 CPQ CPSF4 CPSF7 CRABP2 CRCP CREG1 CRIP2 CRISPLD2 CRK CRY1 CRYZ CRYZL1 CSGALNACT2 CSK CSNK1E CSNK1G1 CSRNP2 CSRNP3 CSRP1 CST3 CSTPP1 CTBS CTNNBL1 CTNND1 CTRL CTSL CUEDC1 CYB561D2 CYB5R1 CYB5R3 CYBA CYBC1 CYC1 CYCS CYP46A1 CYP4F11 CYREN CYTH2 CYTH4 CYTIP DAG1 DAGLA DAPK3 DAPP1 DARS1 DBN1 DBP DCAF4 DCHS1 DCK DCLK2 DCLRE1C DCTD DCTN1 DCTN2 DDIT4 DDT DDX10 DDX18 DDX19A DDX21 DDX39A DECR2 DEK DELE1 DENND1B DENND5A DEPTOR DESI1 DFFB DHDDS DHRS12 DHRS3 DHX15 DHX16 DIAPH1 DIPK2B DIRAS2 DKC1 DLAT DLD DLG4 DLGAP5 DLST DNAJA1 DNAJA3 DNAJB1 DNAJB5 DNAJC17 DNAJC28 DNAJC7 DNAJC9 DNM1L DNMT3A DNMT3B DOC2A DOCK4 DOCK5 DOCK6 DOLK DONSON DOP1A DPAGT1 DPEP2 DPM3 DPP6 DPT DRC4 DRG1 DRICH1 DSG2 DST DTX3 DTX4 DTYMK DUS1L DUSP3 DUSP4 DYNC2I1 DYRK4 E2F6 E2F8 EBAG9 EBNA1BP2 EBP ECD ECH1 ECHDC1 ECHS1 ECI2 ECT2 EDC4 EDEM2 EDF1 EED EEF1A1 EEF1D EEIG1 EFCAB14 EFR3B EFS EHD3 EIF1AX EIF2B2 EIF2S2 EIF3B EIF3D EIF3F EIF3H EIF3K EIF3L EIF4A1 EIF4EBP1 EIF4G3 EIF4H EIF5 ELF1 ELK4 ELMO1 ELOVL5 ELOVL6 EMC8 EML1 ENC1 ENO2 ENY2 EPB41L1 EPB41L2 EPHA1 EPHB3 EPPK1 EPS15 EPS8L1 ERAL1 ERBB2 ERBB3 ERH ERICH1 ERLIN1 ERO1A ERP29 ESRRG ETFB ETFDH ETHE1 ETV6 EVPL EXOC2 EXOC5 EXOSC2 EXOSC4 EXOSC7 EXT1 EYA3 EZH2 FABP5 FADS2 FAH FAM114A1 FAM149B1 FAM168A FAM222B FAM3A FANCA FANCE FARP1 FASTK FASTKD1 FBL FBLN1 FBXL18 FBXL7 FBXO21 FBXO42 FBXO9 FBXW2 FECH FEN1 FEZ1 FEZF2 FFAR3 FGD2 FGF14 FGF7 FGGY FH FHL1 FHL2 FIBP FKBP15 FKBP1B FKBP3 FKRP FLAD1 FLRT1 FLT1 FLT3LG FN1 FNDC3A FOSL1 FOXD2 FOXF1 FOXJ3 FOXM1 FOXN1 FOXP3 FOXRED2 FPR3 FRS3 FTL FTO FUS FUT1 FUT6 FUZ FXR2 FXYD5 FYN FZD4 FZR1 G3BP1 G3BP2 G6PC3 GAA GABARAPL1 GABPB1 GABRA1 GABRA4 GABRD GABRG2 GABRG3 GAD2 GADD45GIP1 GAL3ST4 GALE GALK2 GALNT11 GALNT7 GAMT GANAB GART GAS2 GATB GCA GCFC2 GCN1 GDAP1 GDAP1L1 GDAP2 GDE1 GDF15 GDI1 GDI2 GDPD2 GDPD5 GEMIN2 GEMIN4 GEMIN6 GET1 GFOD2 GFPT1 GFRA2 GFUS GGA3 GGT1 GINS2 GINS3 GJA1 GJA5 GJC2 GLI1 GLOD4 GLRX GLYAT GMEB2 GMPR2 GNA11 GNAI3 GNAQ GNB2 GNB5 GNG10 GNG13 GNG5 GNL2 GNL3 GNPDA1 GNRH1 GOLT1B GON4L GPAA1 GPALPP1 GPATCH2 GPLD1 GPN2 GPN3 GPR153 GPR161 GPR4 GPR87 GPS1 GPX1 GRAP GRB2 GREM1 GRIA4 GRIK1 GRIK4 GRIN1 GRN GRTP1 GSK3B GSPT1 GSR GSS GSTA4 GTF2E2 GTF2H5 GTF3C2 GTPBP3 GTSE1 GUSB GZMM H1-3 H2AC6 H2AX H2BC21 H2BC5 H2BC9 HACD3 HADH HAPLN1 HAT1 HAUS3 HAUS4 HCCS HCFC1 HCFC1R1 HCLS1 HCN2 HDAC1 HDAC6 HDDC2 HECTD3 HEG1 HELZ HEMK1 HERC1 HERC3 HERC4 HERPUD1 HEY1 HIF3A HINT1 HIPK1 HIRIP3 HJURP HK3 HLA-DPA1 HLA-DRB1 HLA-E HLCS HMG20B HMGB1 HMGCS1 HMGN2 HMGN3 HMGN4 HMMR HNRNPA2B1 HNRNPA3 HNRNPAB HNRNPD HNRNPH1 HNRNPK HNRNPU HOMER1 HOMER3 HOXA1 HOXB5 HOXC13 HPCA HPCAL1 HPF1 HPRT1 HPS4 HRAS HRH3 HRK HSBP1 HSD17B10 HSD17B11 HSD17B14 HSD17B6 HSF2 HSF4 HSP90AA1 HSPA1L HSPA8 HSPB1 HSPBAP1 HSPBP1 HSPD1 HSPE1 HTATIP2 HTATSF1 IARS1 IARS2 IBTK ICMT ICOSLG IDE IFNAR1 IFRD1 IFRD2 IFT52 IFT88 IGSF1 IGSF9B IK IKZF3 IL10 IL13RA2 IL18RAP IL1A IL21R IL23A IL33R IL36R IL36RN IL6ST ILK IMMT IMPA2 IMPDH1 IMPDH2 INA INAVA ING4 INPP4A INTS12 INTS5 INTS6 INTS9 IPO5 IPO7 IQGAP1 IQGAP2 IQSEC3 IRAG2 IRAK1 IRF6 IRX4 IRX5 ISG20 ISOC1 ISOC2 ISYNA1 ITFG1 ITGA1 ITGAE ITGB1BP1 ITGB3BP ITGB5 ITK ITPA ITPKB ITPR3 JADE1 JADE2 JAK1 JAM2 JCAD JMJD1C JMJD6 JPT1 JTB KALRN KANK2 KAT7 KBTBD4 KCNB1 KCNE4 KCNIP2 KCNJ2 KCNJ3 KCNJ6 KCNMA1 KCNMB1 KCNMB2 KCNN3 KCTD2 KDELR1 KDELR2 KDM3B KDR KHDRBS1 KHNYN KHSRP KIAA0232 KIAA0319 KIF14 KIF20B KIF22 KIF2C KIF3A KIF3B KIF4A KIF5A KLF3 KLF8 KLHL12 KLHL22 KLHL24 KLHL27 KLHL3 KLHL7 KLK1 KLK7 KLRF1 KLRG1 KNOP1 KPNA2 KPNA4 KPNB1 KRT10 KRT23 KRT32 KRT37 KRT9 L3MBTL1 LAMA2 LAMB1 LAMC1 LAP3 LAPTM5 LARGE1 LARP1 LARP4 LARP7 LARS1 LBR LDB1 LDHB LDLR LETMD1 LGALS1 LGALS2 LGALS8 LGALS9 LHCGR LIF LIG1 LILRB4 LIMS2 LMAN2L LMBR1L LMCD1 LMF2 LMNA LMNB2 LMTK1 LONP1 LOX LPAR6 LPGAT1 LPP LRFN3 LRIG2 LRP10 LRP12 LRP2BP LRPAP1 LRRC32 LRRC59 LRRN2 LSM1 LSM3 LSM4 LSM5 LSM8 LSP1 LYPD3 LYPLA1 LYRM1 LYZ MACF1 MACROD1 MAD2L1 MADD MAG MAGED1 MAGI2 MAK16 MAN1A1 MANF MAP2 MAP2K3 MAP3K4 MAP3K6 MAP3K7CL MAP3K8 MAP4K4 MAP7D1 MAPK10 MAPK1IP1L MAPK8IP1 MAPKAP1 MAPRE3 MARK1 MARK2 MARK3 MAST2 MAST4 MAT2A MATCAP2 MAU2 MBNL1 MBTPS1 MC4R MCAT MCCC2 MCM10 MCM2 MCM3 MCM9 MDFIC MDN1 MEA1 MECP2 MECR MED12 MED21 MED28 MED7 MED9 MEGF6 MELK MEST METAP2 METRN METTL16 METTL5 MEX3C MFAP3 MGAT4A MGLL MIER2 MIF MINK1 MKRN2 MLEC MLH3 MLXIP MMACHC MMP17 MMP2 MMP24 MMP27 MMP28 MNDA MOB1A MOB3B MOCS1 MOCS2 MORC3 MPC2 MPHOSPH9 MPP2 MPPE1 MPST MPZL1 MRFAP1L1 MRPL11 MRPL12 MRPL13 MRPL15 MRPL17 MRPL19 MRPL20 MRPL23 MRPL24 MRPL3 MRPL35 MRPL4 MRPL42 MRPS12 MRPS16 MRPS2 MRPS22 MRPS33 MRPS34 MRPS35 MRPS7 MRTFA MSH6 MSN MSR1 MST1 MT1E MT3 MTA1 MTCH2 MTCL1 MTERF3 MTF2 MTG1 MTIF2 MTMR6 MTMR9 MTPAP MTRR MTSS2 MYCBP MYF5 MYH10 MYL12B MYL6B MYLIP MYO15B MYO1D MYO1F MYO7A MYOZ1 MYT1 N4BP2L1 N4BP2L2 N4BP3 NAA15 NAAA NAB2 NACA NACAD NAGPA NALF1 NARS2 NASP NAT10 NCAN NCAPD3 NCAPG2 NCAPH NCAPH2 NCBP2 NCF2 NCK1 NCK2 NCR3 NDN NDP NDST3 NDUFA3 NDUFA5 NDUFAB1 NDUFAF1 NDUFAF4 NDUFB11 NDUFB3 NDUFS6 NDUFS8 NDUFV1 NEB NECTIN1 NECTIN3 NEDD9 NEIL3 NEK2 NEK3 NEK9 NELFA NELL2 NENF NETO2 NFIC NFX1 NFYC NHERF1 NHERF2 NHLRC2 NHP2 NID1 NIN NINJ1 NIPAL2 NIPSNAP1 NIPSNAP2 NIT1 NIT2 NKX3-1 NLRP1 NME6 NMI NMNAT2 NMT1 NOC4L NOL9 NOLC1 NOP53 NOP56 NOTCH2 NOVA2 NPAS2 NPC2 NPDC1 NPIPB3 NPM1 NPY NR2F1 NR2F6 NR6A1 NRBF2 NRDC NRIP1 NRIP2 NRP1 NSA2 NSD3 NSG2 NSMF NTAN1 NTF3 NUBPL NUDC NUDT1 NUDT6 NUP188 NUP62 NUP85 NUP88 NUP93 NVL NXF1 NXT1 OCEL1 OFD1 OGN OIP5 OLA1 OMD OMG OPLAH OR12D2 ORAI3 ORC2 ORC4 ORC5 ORMDL2 OSBPL11 OSBPL8 OSGIN1 OTUB1 OXA1L OXSM OXSR1 OXTR P2RX7 P2RY10 P3H2 P3H4 P4HB PABPC1 PACC1 PAFAH1B1 PAFAH1B3 PAFAH2 PAICS PAK4 PAK5 PALMD PAN2 PAPSS2 PARD6A PARP1 PARP16 PARP2 PARP6 PARPBP PASK PATZ1 PBK PBX3 PCBD1 PCBP1 PCBP2 PCDH1 PCDH12 PCDHB11 PCGF2 PCLO PCM1 PCMT1 PCNA PCNP PCNX1 PCYOX1L PCYT1A PCYT1B PDCD10 PDCD1LG2 PDCD5 PDCD6IP PDE3A PDE6B PDE7B PDE8A PDGFC PDGFRL PDHX PDIA2 PDK3 PDLIM7 PDS5A PDSS1 PDSS2 PDXDC1 PDXK PEBP1 PEF1 PELI1 PEMT PEX10 PEX26 PEX5 PEX5L PFAS PFDN2 PFDN5 PFDN6 PFKFB2 PFKFB3 PFKL PFN1 PGAP6 PGD PGM1 PGM3 PGM5 PGRMC1 PHB1 PHB2 PHC1 PHF20L1 PHF24 PHF3 PHF8 PHIP PHKA2 PHKB PHKG2 PHYH PIGC PIGP PIGQ PIK3C3 PIK3CA PIK3IP1 PIK3R5 PINK1 PIP4K2B PIR PITX2 PJA2 PKNOX1 PLA2G2A PLA2G4A PLA2R1 PLAAT1 PLAUR PLCD1 PLCH2 PLD1 PLEKHA2 PLEKHM1 PLEKHO1 PLIN3 PLK1 PLOD3 PLPP2 PLPPR2 PLSCR3 PLVAP PMEPA1 PMF1 PMPCB PNMA1 PNMT PNO1 PNOC PNP PNPLA4 PNRC1 POFUT1 POLA2 POLB POLD1 POLD4 POLE2 POLI POLL POLR1C POLR1D POLR2B POLR2I POLR2K POLR2L POLR3C POMT2 PON3 POP4 PPA1 PPARGC1A PPAT PPFIA3 PPFIBP1 PPIA PPIE PPIF PPOX PPP1CA PPP1CC PPP1R10 PPP1R11 PPP1R13L PPP1R26 PPP1R8 PPP2CB PPP2R2A PPP2R3A PPP2R5A PPP2R5E PPP4C PPP4R1 PPT2 PQBP1 PRAF2 PRC1 PRDM10 PRDX1 PRDX3 PRELID3B PRELP PRICKLE3 PRIM1 PRKACA PRKAG1 PRKCD PRKCG PRKCI PRKD3 PRKG1 PRKX PRMT1 PRMT5 PROCR PROSER1 PRPF4 PRPF40A PRR5L PRRC2B PRRG4 PRSS22 PRSS23 PRSS53 PRUNE2 PSEN1 PSIP1 PSMA4 PSMB3 PSMB5 PSMB6 PSMD1 PSMD14 PSMD4 PSME1 PSMF1 PSMG1 PSMG2 PSPH PTAFR PTBP1 PTCD1 PTCD3 PTDSS1 PTER PTGER3 PTGES2 PTGS1 PTK2B PTMA PTPN12 PTPN2 PTPN21 PTPN22 PTPRCAP PTPRF PTPRK PTPRN PTPRR PTPRU PTTG1 PUF60 PUM2 PUS7 PWP1 PXDN PXN PYGL PYGM QSOX1 QTGAL QTMAN QTRT1 R3HCC1 R3HDM1 R3HDM2 RAB17 RAB1B RAB22A RAB3GAP2 RAB40C RAB4A RAB5A RAB5C RAB5IF RAB8A RAB9A RABAC1 RABL3 RACGAP1 RAD51AP1 RAD51D RAD52 RADX RAE1 RALA RALB RAN RANBP2 RAP1A RAPGEF2 RAPGEF3 RAPGEF4 RARRES2 RASA2 RASAL2 RASGRP3 RB1 RBFOX2 RBM10 RBM14 RBM15 RBM22 RBM23 RBM25 RBM26 RBM34 RBM41 RBMS1 RBMX RCAN1 RCBTB2 RCC1L RCN1 RCN2 RDH11 RDH5 REEP5 RETREG2 REV1 REXO4 RFC2 RFC3 RFC5 RFK RFPL2 RFWD3 RFX2 RFX5 RFX7 RGS14 RGS4 RHBDF2 RHBDL1 RHOA RHOB RHOH RIBC2 RIF1 RIMS2 RIPK1 RIPK2 RLIG1 RMDN1 RNASEH2A RNF10 RNF115 RNF122 RNF126 RNF128 RNF2 RNF220 RNF31 RNF4 RNF43 RNF7 RNFT1 RNFT2 RNH1 RNMT RNPEP RNPS1 RPA1 RPAP1 RPAP3 RPIA RPL13 RPL14 RPL15 RPL18 RPL26L1 RPL28 RPL30 RPL31 RPL32 RPL35A RPL36AL RPL37 RPL38 RPL4 RPN2 RPP30 RPRD1A RPS13 RPS15A RPS19 RPS20 RPS23 RPS27 RPS27A RPS29 RPS4X RPS4Y1 RPS6KA1 RPSA RRAGA RRAS RRM1 RRP1 RRP1B RRP7A RSAD1 RSAD2 RSBN1 RSRC2 RTL8C RTN2 RTRAF RUVBL1 RUVBL2 RWDD1 RYR2 S100A13 S100A14 S100A5 S100A6 SAC3D1 SACM1L SALL2 SAMD4A SAMM50 SAV1 SBSPON SCAF8 SCAMP2 SCAMP5 SCAND1 SCAPER SCARB1 SCCPDH SCD SCGB1D2 SCLY SCN4A SCP2 SCRIB SCRN1 SCRN3 SDC1 SDCBP SDHA SDHB SDHC SDR39U1 SEC11A SEC13 SEC24A SEC61A1 SEC63 SECISBP2L SELE SELENBP1 SELENOT SEMA3F SEMA4A SENP6 SEPHS1 SERINC3 SERPINB2 SERPINB5 SERPINB7 SERPINE2 SERTAD3 SET SETD1B SETD3 SETD4 SF1 SF3B3 SFPQ SGCE SGK1 SH2B1 SH2D2A SH2D3A SH3BGRL3 SH3BP2 SHB SHLD2 SHMT2 SHOC2 SIDT2 SIGLEC9 SIGMAR1 SIL1 SIN3B SINHCAF SIRT4 SIVA1 SKIC3 SKIC8 SKP1 SKP2 SLC11A1 SLC12A5 SLC12A8 SLC15A2 SLC15A3 SLC16A1 SLC17A5 SLC19A2 SLC1A2 SLC1A3 SLC20A1 SLC23A2 SLC25A37 SLC25A38 SLC25A4 SLC25A44 SLC25A46 SLC25A5 SLC25A6 SLC27A6 SLC29A2 SLC2A4RG SLC2A6 SLC30A9 SLC34A2 SLC35A5 SLC35B1 SLC35E3 SLC38A10 SLC38A2 SLC3A2 SLC4A2 SLC4A3 SLC52A1 SLC6A11 SLC6A8 SLC6A9 SLC75A1 SLC7A1 SLC7A4 SLC8A1 SLC8A2 SLC9A7 SLCO2A1 SLITRK3 SLK SMAD4 SMARCA4 SMARCAL1 SMARCC1 SMARCD2 SMARCE1 SMC4 SMC6 SMG5 SMIM8 SMPDL3B SMTN SMURF1 SNAI2 SNAPC1 SNAPC5 SNCG SNF8 SNIP1 SNRNP25 SNRNP35 SNRNP40 SNRPA SNRPA1 SNRPB SNRPD1 SNRPD2 SNRPE SNRPF SNRPN SNX13 SNX16 SNX17 SNX2 SOCS3 SOCS5 SOD3 SORBS3 SORL1 SOS1 SOX13 SOX17 SOX21 SOX3 SP140 SP3 SPA17 SPAG7 SPATA2L SPATS2L SPC25 SPCS1 SPG21 SPI1 SPIN1 SPN SPON2 SPOP SPR SPSB3 SPTAN1 SPTBN5 SQSTM1 SRCAP SREK1 SRF SRM SRP54 SRPK2 SRPK3 SRPRB SRRM1 SRRT SRSF10 SRSF7 SS18 SSR1 SSR4 SSRP1 SSX2IP ST8SIA1 ST8SIA3 STAMBP STAP1 STAR STIL STK17A STK24 STK4 STMN1 STON1 STUB1 STX4 STXBP1 STXBP2 STXBP3 SUB1 SUCLG2 SUCO SUGCT SUGP1 SULT1B1 SUN1 SUPT16H SUPV3L1 SURF1 SUV39H1 SUZ12 SVEP1 SYN1 SYNCRIP SYNDIG1 SYNGR1 SYNM SYNRG SYPL1 SYT13 SYT5 TAB2 TACC3 TAF13 TAF4B TAF6L TAF9B TALDO1 TARS1 TASL TATDN2 TBC1D5 TBCD TBL1X TBP TBPL1 TBX21 TBXA2R TCAF1 TCERG1 TCF12 TCF20 TCIRG1 TCN2 TCOF1 TCP11L1 TDG TDP1 TEAD3 TECR TEK TEKT2 TELO2 TENT4A TERF2 TES TESC TEX10 TEX14 TEX261 TFAP2A TFDP1 TFG TFPI TFPI2 TGM2 THAP11 THBD THBS3 THEM6 THSD7A THTPA TIMELESS TIMM13 TIMM17A TIMM17B TIMM23 TIMM8B TIMM9 TINF2 TKT TLCD3A TLE1 TLK2 TLR5 TM9SF2 TMBIM6 TMCC1 TMCO1 TMCO6 TMEM106B TMEM106C TMEM11 TMEM126B TMEM132A TMEM147 TMEM165 TMEM168 TMEM176A TMEM184B TMEM204 TMEM243 TMEM258 TMEM38B TMEM39B TMEM51 TMEM8B TMEM97 TMPO TMX1 TNFAIP1 TNFAIP2 TNFRSF10B TNFRSF10D TNFRSF11A TNFRSF14 TNFRSF21 TNIP1 TNMD TNNC1 TNNI3 TNNT1 TNNT3 TNRC6B TNS2 TOGARAM1 TOLLIP TOMM34 TOMM70 TOP2A TOP3B TOR1AIP1 TOR3A TOR4A TP53 TP53I3 TP73 TPI1 TPM1 TPRKB TPX2 TRAF4 TRANK1 TRAP1 TRAPPC10 TRAPPC11 TRAPPC2L TRAPPC3 TRAPPC6A TRAPPC9 TRDMT1 TREM2 TRHDE TRIAP1 TRIB3 TRIM13 TRIM2 TRIM23 TRIM26 TRIM28 TRIM3 TRIM37 TRIM46 TRIM62 TRIP11 TRIP13 TRIP6 TSC22D2 TSC22D3 TSEN34 TSGA10 TSKS TSPAN2 TSPAN3 TSPAN31 TSPAN32 TSPAN4 TSPAN6 TSPYL4 TTC1 TTC12 TTC27 TTC39A TTI1 TTK TTLL1 TUBA1A TUBA1B TUBB TUBB3 TUBGCP2 TUBGCP5 TUT1 TWF2 TWIST1 TXK TXLNA TXN TXN2 TXNL4A TXNRD1 TYMP TYMS U2AF1 U2AF2 UAP1 UAP1L1 UBAP2 UBAP2L UBE2A UBE2B UBE2C UBE2D4 UBE2M UBE2N UBE2Q1 UBE2S UBE2Z UBE3B UBE3C UBE4B UBL5 UBN1 UCN UEVLD UGDH UGP2 UNC50 UNG UQCC1 UQCR10 UQCRH URB2 URGCP URM1 UROS USF2 USP1 USP22 USP27X USP6NL USP8 UTP3 UXT VAMP4 VANGL1 VAPB VAT1 VBP1 VCP VCPIP1 VDAC1 VDR VEZF1 VGF VHL VIPAS39 VKORC1 VOPP1 VPS28 VPS37C VPS45 VPS4B VPS9D1 VRK1 VSTM4 VTI1B WAC WASHC5 WASL WDR18 WDR26 WDR37 WDR41 WDR43 WDR45B WDR48 WDR6 WDR76 WDR77 WDR82 WDR91 WDTC1 WIPF2 WIPI1 WNT5A WNT7A WRAP73 WRN WSB1 WTAP WWTR1 XBP1 XCL1 XPNPEP1 XPO1 XYLT2 YBX1 YBX3 YEATS2 YIF1A YIPF3 YIPF4 YKT6 YLPM1 YWHAE YWHAQ YY1AP1 ZBED2 ZBED4 ZBTB14 ZBTB17 ZCCHC2 ZCCHC24 ZCCHC8 ZDHHC24 ZDHHC6 ZER1 ZFP36L1 ZFP37 ZFP64 ZHX2 ZKSCAN1 ZKSCAN4 ZKSCAN7 ZMAT5 ZMPSTE24 ZMYM3 ZNF146 ZNF154 ZNF174 ZNF197 ZNF202 ZNF226 ZNF232 ZNF239 ZNF250 ZNF268 ZNF276 ZNF280D ZNF292 ZNF318 ZNF32 ZNF343 ZNF395 ZNF440 ZNF442 ZNF451 ZNF460 ZNF500 ZNF557 ZNF576 ZNF609 ZNF623 ZNF646 ZNF667 ZNF671 ZNF672 ZNF696 ZNF74 ZNF75D ZNF76 ZNF768 ZNF770 ZNF79 ZNF804A ZNF821 ZNF93 ZSCAN16 ZW10 ZWINT
